Paper: PMC11588436
Gene lists read by software from the paper's tables and supplementary files (Rummagene). Names were converted to human gene symbols, whatever the organism studied; row order is not kept.

Column: fendo-15-1487549.nxml-Table_2-Gene_name
Genes (19): SMC4 KDM6A ARHGEF12 PRPS2 LAMA4 ELMO1 PLK2 PRCP COMT PRC1 SOX9 AMOTL2 PXN IL6ST PABPC1 YWHAE NR3C1 MME BMPR2

Column: Table2.xlsx-expression_and_statistics-Gene_id
Genes (452): TRRAP PNPO UBE2E3 FOXP1 GALNT15 ERC1 PDE8A GALC HNRNPUL1 VPS8 RAD9A EFEMP1 OSMR CCDC66 PXN TMEM260 SHF CTTNBP2 PSMC6 STK32B DSE KDM6A RBM12 COMT LTO1 CARF ZNF839 FPR2 APC CTSD RPGR PRORP SLC7A7 COL4A4 FGFBP1 NR3C1 OR2T10 ADSS1 ELAPOR2 RMDN3 FKBP10 NOL10 IQCN EPB41L2 RRM2 AGTPBP1 ARCN1 KSR1 INPP5D WDR77 RINT1 BMPR2 PDIA6 MROH6 PLA2G7 RNASET2 CALCOCO2 JKAMP ANKRD18A ESPN YWHAE OPRK1 SRRM2 VAV3 LYPD6B PITX2 AP2A2 MSL2 SP3 DIDO1 RET MICU1 THSD7A IL33R PMF1-BGLAP TAC3 GATA4 SETD5 RDH13 KRT10 NBPF3 COL15A1 AMN1 HERC4 PDPR RAP1GDS1 CEP250 CGB8 WDR44 CRTC2 PCP4 ADGRG6 CGB2 PRDM16 MBOAT2 KIFAP3 UBE2E2 MTAP IL18BP MME PIK3CB ASXL3 DRAP1 OGFOD3 CTNNA1 PLEKHA5 ARHGEF7 ZNF615 VRK3 NBEA P3H4 RAB4B CCNL1 CGB3 ZSCAN30 STRN4 EPN2 EEF1D OAT TMEM39A RGS10 NUP107 IFT140 ANTXRL ASAH1 ZNF611 C2 TINF2 LGALS2 HLA-DQB2 TCIRG1 EFR3B RASGRF1 HPGD SNED1 POGZ HEATR1 RABGAP1L RPL6 H4C16 EIF3H UPK1B CLASP2 MARCHF7 STK3 CATSPERT MPV17 GPR34 HIVEP1 ZPR1 FANCD2 CTSB TFEC LILRB1 HIPK3 EYA2 RUSF1 FGD5 GKN1 GNLY CXCL5 CAPRIN2 MED24 SLC14A1 NRG3 ST8SIA6 PKM SCRN1 PDE6B SAP18 CEP89 AKT2 SMTN GATD3 KCNK1 KDF1 MOSPD3 PAFAH2 CDC42BPA FXR1 EZH1 NCAPD3 GMPS DIS3L2 CHRDL1 TRMT9B LPAR1 SORBS1 PNMA8A LAMA4 FBXW5 KLRK1 SYT3 VPS26C SOX9 OR51E2 MEGF10 IGFBP3 COMMD1 SEC24D CYP4F3 MYLK2 TMEM222 PLD3 ZNF385D SLC49A3 TGM3 SYNE1 OR2T35 HDLBP RIMS4 ZNF233 SERPINE2 TMOD2 AMOTL2 XRRA1 PITPNB RAB29 C12orf43 CUL4B CRY2 SLC25A43 GSR UNC13B NPIPA5 SYTL2 LRRC45 RASAL3 RNF167 KLC4 FAM193B GSPT1 AEN LIPA DNAI4 DDHD1 LMTK1 ARHGAP19 AREL1 RPN1 STK4 EFHB ASAP3 F13A1 FGF9 COPS7A IRF5 MAP4K3 VPS11 WIPF2 CPNE5 TCEA3 BCS1L BPHL ADORA2A EPYC TAF6 GFOD2 LHB TBC1D10A PRC1 CYB5B DLD EIF5A PLK2 SLC38A6 ANKRD28 LEFTY2 ZNF384 EML2 LPAR6 PHTF2 ITGAD NFATC4 CXCR1 KIAA0319 MARK1 CA11 EPS8L2 RRAGB CCL4L2 NSG1 DIAPH1 SMC4 PTPN21 PDP1 PABPC1 CGB1 BCL9L FBXO34 EIPR1 CPAMD8 SERPING1 OBSCN CCDC181 DNAJB14 VOPP1 ACOXL TNFSF13 PMS2 INTU PLA2G15 CLDND1 AOAH LONP1 RARG MID1 HLA-G GPR132 FGGY INPP5F SLC12A8 SGIP1 RPGRIP1L ZNF718 KNSTRN TM4SF19 GTF2H3 NELFA CTDSPL2 MEF2C EIF3C CGB5 PDGFD ANXA2 ASPSCR1 ATF7-NPFF RTN4 ZBTB18 NTRK2 PYCR3 BRF1 SLC10A3 WIPF1 SLC27A1 ITGB2 MPP7 MS4A2 RBM6 LMAN2L MRE11 LRRC15 ZNF692 CPA3 GMNN KIAA0319L NIT1 SELENOP DNAJA3 SLC7A10 RFX5 UBE2H TMEM200A MCCC1 CCDC88B OSBPL8 FTO PRPS2 GASK1B THADA LOC102724560 MILR1 ABL2 PRCP ZNF292 GORASP1 ELMO1 TP53I11 LACC1 PIAS2 P3H2 CD22 PRDM8 SORBS3 MLLT10 PIBF1 PRL SERINC2 SRSF7 FBXO4 KLHL8 CS FN3KRP KRT17 CCDC178 IGFBP1 PPA2 MINDY3 AQP9 DTNA TBC1D15 RNF38 GFM2 YDJC PRDM15 SSBP3 CNTN6 MGAT1 SNX20 SH2D1B TLE4 PSMC5 DTNB LST1 ZRANB3 PICALM ARPIN-AP3S2 SYNJ2 TBC1D14 FEZ2 STAB2 TMEM132C OTULINL NPAS2 ATAD3A GFRA1 ZBTB21 CILP2 CRTAC1 INTS7 APBB2 VNN2 ABCA6 LIMS1 PIERCE1 IQSEC2 KCTD13 SLC26A4 ARHGEF12 NSF SNX13 RPS17 IQCE ATP6V0A1 AKR1C3 C7orf25 VPS53 CACYBP KCNC3 DLGAP4 SIGLEC11 ACTC1 ARHGEF9 NPTN RETSAT RORB NDUFB8 PCCB EIF3M IL6ST PTPRO PSMD9

Column: Table2.xlsx-expression_and_statistics-Gene_Symbol
Genes (451): CATSPERT RBM6 SERINC2 EPYC VRK3 CCDC181 PXN GALNT15 PKM PYCR3 TMEM132C PSMD9 UNC13B PRDM16 TP53I11 ASPSCR1 COL4A4 CARF CHRDL1 PRORP OGFOD3 IGFBP1 OR51E2 PRPS2 ZNF718 PITPNB RPGRIP1L PICALM KDF1 MEF2C LST1 MROH6 TRMT9B SNX13 PLD3 CGB1 FOXP1 DNAJA3 CILP2 ANKRD28 EZH1 KLRK1 ELMO1 ZNF611 DNAJB14 CTTNBP2 PSMC6 PMF1-BGLAP SLC38A6 ZNF292 TINF2 DRAP1 WDR44 IRF5 SERPINE2 LHB ZSCAN30 SERPING1 GMPS AMOTL2 EYA2 CPAMD8 SGIP1 EIF5A RNF167 PTPRO GMNN CYB5B ACOXL EPB41L2 EFHB LGALS2 UBE2H KRT10 UBE2E3 GPR132 TMEM222 NRG3 DLD CPNE5 ABL2 MTAP FGF9 EFR3B COPS7A LEFTY2 NSF CACYBP SLC12A8 ZNF692 PLK2 IL6ST NTRK2 CGB2 COMT FGGY NUP107 SRSF7 HIVEP1 EIPR1 NPAS2 CALCOCO2 ABCA6 LRRC45 TLE4 SRRM2 CYP4F3 FAM193B MID1 EEF1D TFEC APC OSBPL8 RET LONP1 OR2T35 STK3 MEGF10 PIAS2 NPTN CNTN6 F13A1 SP3 TAF6 YWHAE LILRB1 C7orf25 GFM2 EIF3H PRL NOL10 FGD5 KIFAP3 P3H4 MAP4K3 COL15A1 ATAD3A GTF2H3 MBOAT2 LIMS1 XRRA1 AOAH GASK1B ZRANB3 EFEMP1 LPAR6 DNAI4 HIPK3 KDM6A LAMA4 PDPR FKBP10 C2 NPIPA5 EPN2 MCCC1 ASAH1 HLA-G SMTN NELFA FANCD2 VPS26C PMS2 VPS8 SLC7A7 CTSD RUSF1 KIAA0319L CEP250 GATA4 CTNNA1 WIPF2 CA11 PCP4 ZBTB18 RTN4 CEP89 RMDN3 TRRAP THSD7A AKT2 NSG1 SCRN1 C12orf43 CAPRIN2 MPV17 BPHL NR3C1 SETD5 PCCB PLA2G7 GATD3 PDE6B AKR1C3 BRF1 MOSPD3 RGS10 CGB3 HNRNPUL1 OPRK1 IFT140 APBB2 CCDC88B P3H2 ESPN LRRC15 RNF38 SLC49A3 IGFBP3 ZNF384 RPN1 FTO ANTXRL AP2A2 RDH13 ZBTB21 AMN1 EML2 CUL4B TMOD2 HPGD SNX20 SLC7A10 TBC1D15 ANKRD18A SYNJ2 PABPC1 CDC42BPA FBXW5 OBSCN FN3KRP INTU CCDC178 ADSS1 ARPIN-AP3S2 DIAPH1 FGFBP1 ERC1 ZNF615 PLA2G15 GFRA1 MINDY3 SMC4 BCL9L GKN1 H4C16 PDGFD GSR TM4SF19 DIS3L2 SLC27A1 ARHGEF9 PHTF2 RAP1GDS1 CRY2 LYPD6B STRN4 KLHL8 TMEM39A RETSAT HEATR1 STK32B PTPN21 CTSB CD22 HERC4 NBEA RAD9A HLA-DQB2 MS4A2 KCTD13 MYLK2 SIGLEC11 CXCL5 TCEA3 SLC26A4 PNPO CGB8 PDP1 EPS8L2 SELENOP OAT MILR1 AREL1 BCS1L ST8SIA6 CCL4L2 MLLT10 SOX9 ZNF839 FPR2 RPS17 PDIA6 PNMA8A DSE IQCE TBC1D14 CCNL1 TNFSF13 SHF VAV3 TMEM200A LMAN2L SLC14A1 MME TBC1D10A VPS11 COMMD1 WDR77 RAB4B LMTK1 NCAPD3 UBE2E2 RABGAP1L ASXL3 PIBF1 ARCN1 ZPR1 SAP18 ITGB2 SORBS3 GSPT1 IQSEC2 DIDO1 DTNB CTDSPL2 MPP7 NIT1 RRM2 FBXO34 WIPF1 SEC24D SLC10A3 FXR1 KIAA0319 FEZ2 CRTAC1 IQCN DTNA SYNE1 PIK3CB MRE11 ANXA2 AEN INPP5D FBXO4 PRDM15 CRTC2 ARHGAP19 RORB PSMC5 NOMO2 MICU1 KCNK1 IL33R ADGRG6 PRCP RARG STAB2 ARHGEF7 VNN2 TCIRG1 PITX2 SH2D1B THADA GFOD2 CGB5 MARCHF7 TAC3 OSMR LTO1 KCNC3 ZNF385D INTS7 AGTPBP1 STK4 PIERCE1 PDE8A ITGAD SYTL2 MGAT1 CLASP2 SORBS1 LACC1 ZNF233 EIF3M MSL2 ELAPOR2 JKAMP DDHD1 GALC PAFAH2 MARK1 GNLY KSR1 TMEM260 PLEKHA5 RBM12 UPK1B ATP6V0A1 RRAGB IL18BP PRC1 CLDND1 VOPP1 HDLBP SYT3 PRDM8 KRT17 ARHGEF12 AQP9 CCDC66 RASAL3 BMPR2 ADORA2A RFX5 EIF3C INPP5F POGZ CPA3 ACTC1 SLC25A43 RPGR DLGAP4 RIMS4 RPL6 RINT1 GPR34 TGM3 RNASET2 KLC4 CXCR1 SNED1 OR2T10 RAB29 VPS53 LPAR1 NFATC4 CS KNSTRN RASGRF1 MED24 NBPF3 ASAP3 YDJC NDUFB8 LIPA PPA2 SSBP3 OTULINL GORASP1
